Paper: PMC7999247
Source: Rummagene, which extracts columns of genes from supplementary tables. Genes are given as human symbols even where the study used another organism, and not in the table's order.

Column: brainsci-11-00332.nxml--Gene
Caption: Candidate gene approaches have identified a proportion of large structural DNA variation in AD (**Table 2**)  A summary of published associations of large structural variation with ADIL6INSMAOANOS1ABCA7MUC6
Genes (6): IL6 ABCA7 MUC6 NOS1 MAOA INS
